Gene lists read by software from the paper's tables and supplementary files (Rummagene). Names were converted to human gene symbols, whatever the organism studied; row order is not kept.

Genes (6): POU5F1, SNAI1, MYC, ACTB, NANOG, SOX2
Column: 13046_2019_1184_MOESM1_ESM.docx-0-RT-PCR
Caption: See other materials and methods in Additional file **1**  Supplemental methods. (DOCX 688 kb)

Paper: PMC6521451
